Paper: PMC8616761 (part 2 of 2)
Source: Rummagene, which extracts columns of genes from supplementary tables. Genes are given as human symbols even where the study used another organism, and not in the table's order.

Column: 41391_2021_364_MOESM11_ESM.xlsx-ACPP_ACP3-Unnamed_5
Caption: transcription factors (SPI1, ERG) and inflammation-related factors (STAT1, STAT3) (Fig. 5a, b, Supplementary Table S**6**)  Supplementary Table 6
Genes (72): ESR1, PPARG, EP300, TP53, GTF2F1, SMC1A, NCOR1, TAL1, BARX1, NANOG, CREBBP, ZNF263, MAX, GRHL1, HOXA4, FOXA1, GABPA, HDAC2, RUNX1, SIX2, JUND, NOTCH1, CEBPB, SPI1, GATA2, VDR, REST, CDX2, ELF1, HOXA6, GATA3, TRIM28, SETDB1, NR2F2, RELA, HNF1B, MYC, ERG, KLF5, NR3C1, E2F1, BRD4, MYB, ETV5, GATA4, GLI2, SP1, OTX2, ASCL1, FOXA2, IRF1, FOXP1, AR, ESRRA, TCF12, ELF3, JUN, ZNF217, JMJD1C, PBX3, CTCF, FOSL1, SMARCC1, PGR, GATA6, TEAD4, SRF, TCF7L2, FOXM1, FOS, STAT3, E2F3

Column: 41391_2021_364_MOESM9_ESM.xlsx-Geneset-paclitaxel_up
Caption: luminal A and AVPC-M are likely to be docetaxel nonresponders (Fig. 3e, Supplementary Table S**4**)  Supplementary Table 4
Genes (256): DDN, WRN, KCNAB3, HNRNPA0, SLCO5A1, AGAP2, ZNF280C, N4BP2, SRSF3, UBXN7, NUP188, MBD3L2, TAF5, PDE7A, RNASEH2B, KDM2B, CPSF6, DUSP26, C22orf15, MBTD1, BEND4, TCF4, SIN3A, JAKMIP2, ZIC3, BUB1B, SIAH3, DOT1L, KHDC3L, SNX22, SKP2, ZNF740, GPR174, HS3ST4, PCDH19, ZBTB5, TSPEAR, ATAD5, CNTRL, KRTAP10-11, PRPSAP2, OTOP1, ANKRD46, PSMA8, NUP160, WASF1, BMP15, RCOR2, KRTAP10-9, CYP4F22, KIAA1958, RMI1, DKK2, BCL11B, ANP32A, ZIC2, KATNA1, ZCCHC3, ILF3, ZSCAN29, RASAL3, SLC16A10, MTA2, MMS22L, SF3A2, ANKRD13B, FEZF1, TGS1, ADRB3, FZD3, SHPRH, MAS1, EXOSC9, TRA2B, CHAF1A, PRKCB, DBX2, RFX3, PHIP, ZBTB39, TFAP4, ADNP2, TASL, LACRT, HNRNPA1, HECA, PTPRO, MBD3L3, PENK, IRAK1BP1, GTF3C5, ZNF397, ANP32B, UGT3A2, ADRB1, NKD2, OR4A16, RIOK1, TCF12, GPR63, FEM1A, SMARCD1, OR8S1, LATS1, PDE1B, RAX, DLG2, DCC, ASF1A, UNCX, BEND3, USP7, SF1, TMEM74, CASP8AP2, CCDC171, ADIPOQ, P2RY8, LIPI, MBD3L5, FANCC, SSRP1, BHLHE22, SMAD1, TDG, MYB, CPSF7, BLM, DAZAP1, LMNB1, RRP1B, CBX2, MCPH1, RBMX, ESRRB, TICRR, NELL2, KRTAP12-2, NRF1, KLHL8, PCBP2, GTF3C4, GOT1L1, NPY5R, HNRNPK, CLVS2, KPNA5, ITM2A, ZBED4, KRTAP8-1, RPUSD2, CTCF, NDST4, ELAVL1, SNRPA, ARID2, WTAP, SMIM8, OR4E2, SLITRK3, APCDD1, ANKRD63, RPRD1A, ZIC5, MBD3L4, KBTBD6, NCKAP1L, FANCE, ARID1B, HMGB2, PPM1L, TMSB15A, ARHGAP19, RBM11, ATXN7L3B, SEMA4D, WAS, KCNN1, CEACAM21, UBE3D, TPSAB1, THEMIS, CCDC88C, SHISA6, TSLIG3B, GABPA, ABHD17B, SH3GL3, GABRB2, HNRNPC, MAP3K4, TSHR, SCAF4, KRTAP10-10, OR2C1, STRBP, KCNK18, AMER2, FBXO5, TCERG1, PRRT4, RFXAP, CDC40, SET, UBTF, LRRC14B, AFF2, VRK1, TMEFF1, HNRNPD, CYYR1, SLAIN1, PPARGC1B, PPP1R1A, RBM10, BACH2, CACNG3, CEP78, CHAT, MDN1, C10orf53, ADRA1A, PAXBP1, CUX2, TGIF2, MYOM2, RHOH, BCL7A, SAFB, TCF3, MATR3, KRTAP4-3, LOXHD1, TPTE2, FGF3, GTPBP1, POLE3, CAMSAP1, CTDSPL2, OR4E1, CENPH, TMEM229A, RNF138, ATP2B3, CDH23, REPS1, FBXO45, HDAC2, IKZF1, CACNA1I, PLD4, RNF122, NAA16, HNRNPA1L2, HSF2, MAP2K5

Column: 41391_2021_364_MOESM9_ESM.xlsx-Geneset-docetaxel_up
Caption: luminal A and AVPC-M are likely to be docetaxel nonresponders (Fig. 3e, Supplementary Table S**4**)  Supplementary Table 4
Genes (13): COL6A3, ARHGDIB, PRRC2B, SERPINA3, TMEM183A, VAMP7, COMMD3, BAHD1, DAD1, PLIN3, ELP3, CPE, MANSC1

Column: 41391_2021_364_MOESM9_ESM.xlsx-Geneset-docetaxel_dn
Caption: luminal A and AVPC-M are likely to be docetaxel nonresponders (Fig. 3e, Supplementary Table S**4**)  Supplementary Table 4
Genes (42): TXN, S100A10, ENO1, RAN, STK25, ALDH2, CTNNB1, TUBB1, CFL1, HSPA5, LMNA, MX1, GPX1, TUFM, IFI6, SQOR, PPP1R14B, MAD2L2, RPN2, AP1M1, GSPT1, FXR1, RACK1, SMS, ATP5F1E, GPX4, PDCD5, TUBA4A, CALR, DYNLL1, CCT3, NDUFS3, MYDGF, SLC25A3, COX7C, PPP4C, MRPS6, APRT, LDHA, AKT1, PRDX1, TSPAN6

Column: 41391_2021_364_MOESM8_ESM.xlsx-Gene_Signature-SYMBOL
Caption: each cluster by running CIBERSORT deconvolution analysis (P < 0.05) (Fig. 1a, Supplementary Table S**3**)  Supplementary Table 3
Genes (1256): SC5D, AGR2, ALS2CL, ASCL2, TFF1, AUH, TMEM25, DEFB1, SLC52A3, KRTCAP3, S100A14, UPK1A, RPS27L, LMX1B, PITX1, SYN1, DBNDD1, CAMSAP3, TSPAN2, GNMT, IDH1, MAP9, CEP112, SERINC2, NAMPT, SLC29A2, RLN1, LANCL3, GABRB3, CAPG, SLC4A4, SORCS1, MYO5C, SOX2, SRM, SCG3, HFE, RGMA, CEL, RSPH4A, MAP3K9, SLC16A9, ESRP1, IL20, KCNQ1, RASSF7, MS4A8, GBP3, CAV1, HNF4G, ZG16B, NXPE4, CHMP4C, SLC35A1, FAM24B, SOWAHA, MARVELD3, LRRN3, SNAP25, BBS2, SYP, ABCC5, RAN, MAP6D1, TIMCC, RND1, DUSP5, PADI2, ACP5, LMO7, PAQR4, PEBP4, EHF, ID1, WDR7, DTX2, HPN, NPM1, PDE11A, SERPINB1, SYT9, PTPRN, DHRS13, IL6ST, PI3, CFTR, PSD, VPS8, AQP2, THSD7B, SCGN, DSG3, CCDC126, SIDT1, CARTPT, HMGCS1, AOC1, SERPINB4, FBXO32, SRD5A3, SEZ6L2, SEMG1, SACK1F, DEF6, PAFAH1B3, EDARADD, ANKEF1, ATP6V0E2, CRYM, NICOL1, SRPK3, ARHGEF16, DDC, CP, TRIM36, KRT23, PGBD5, DLK2, CDS1, APOBEC3F, SCGB1D2, C2orf72, RCAN3, TOP6BL, SPRR1A, IRF5, CERS3, TPPP, IZUMO4, PPP1R13L, SEMG2, DLG3, REEP6, CEACAM5, KDF1, RHOD, F11R, ACADL, MAL, SLC27A2, MGAT5, PCSK1N, CDCP1, FGL1, GGT6, CFAP91, CBLC, SPIRE2, KLK4, RCOR3, MCF2L, RNF43, IHH, WDR76, RAB27B, ANXA1, DLEC1, FOXA1, B3GALT2, NUDT12, CDHR1, OCIAD2, BNIPL, PLA2G7, SARAF, SRSF3, TMEM170B, ALOX12B, SERPINB7, HOOK1, HSPA1A, CENPU, PKIG, SAXO6, B4GALNT4, FAM167A, SSX2IP, ENOX1, CRMP1, CXCR6, TTC9, SGPP2, NR2E3, KPNA7, CTSH, PKP2, KCNJ2, FABP5, APOBEC3B, KRT80, ZNF283, MYB, KRT15, TMEM176B, GABRG3, SDC1, EVPL, SLC28A3, CTSV, PCP4, SNX10, FOXO3, MMP7, CAPN14, PODXL2, WDR72, PPP1R1B, BIRC5, ALDH5A1, ENPP5, BBS10, C1QL3, PHYHIPL, MYO1F, BMAL2, CLGN, PTPN22, IL1B, RIPK4, SORD, RORC, UNC5D, SH3BP1, RTN4RL1, TOX, DSC3, ENPP3, LY6D, ZNF185, FXYD3, CEACAM6, FAM171B, SCNN1G, XDH, JAKMIP1, CLCN4, HSD17B6, PTPRT, KLK10, GRHL3, IFFO2, CAPN13, SNRPD1, EPHA1, FGFR2, TAAR1, MDFI, RAB3IP, OVCH2, SDCBP2, TNK1, TPH1, CHST9, KCNJ6, SCP2, KIF3C, BSPRY, LGR6, KRT13, PRKCZ, PAX9, PTPRD, CYP4F2, SDR16C5, DAPK2, AMN, EMILIN2, NBPF1, NDRG4, PTPDC1, CCDC85B, CXXC4, PLS1, FANK1, DNAJC27, CDKN2A, CYP24A1, MEGF9, H2AC6, SLC1A3, BARX2, CRACR2B, THEMIS2, HOXA11, KLK11, RAB25, RAB6B, IL17RC, PHLDA3, ABCC4, EEF1B2, HES6, CUTC, ATP2C2, YIPF1, QRFP, GJB1, UPK1B, FAAH, HS3ST4, PAK6, KCNK6, SOCS2, PRR15L, CHRNA2, SAA1, ACER2, MPHOSPH6, GDA, CBS, FUCA1, CEP126, MIPEP, SYBU, TMEM61, LAYN, PXMP4, GALNT5, TXNDC15, PDZK1IP1, TMPRSS11D, PHKG2, PAEP, CCDC74B, SHH, IGSF9, SPDEF, ERMP1, GGT7, MT1X, DENND2C, COBL, TAGLN3, USP54, SLC45A3, LYPD3, GLUL, LPAR3, KBTBD3, MT1F, CADPS, EYA2, FABP3, ALDH3A1, SLC67A2, CACNG4, EPHB4, DEMA1, SCCPDH, NIPAL3, FASN, EXPH5, WFDC2, PECR, PRIM2, ADRB1, LRRC26, LRRC4, PATE1, TPD52, PTPRF, FUT2, FUT3, SECTM1, DPYS, ANXA8, TMEM237, CREB3L4, TSPAN13, SAXO2, ALG10B, CLDN10, DLGAP5, TSC22D1, IL18, STON2, CYP3A5, ARMC3, KCNQ5, CNTN3, KLF5, CDK18, CAV2, HOXB6, IDH2, EGR4, APOBEC3A, DUOX1, KBTBD7, WNK4, MYBPC1, TTC22, NDFIP2, UGT1A7, ENTREP1, DKK4, ZFP36, AGA, LRRIQ1, PARD6B, STEAP2, SCRG1, FOXA3, NAAA, C12orf56, SLC15A1, GRP, ALOX15B, TUBB2B, KRT20, PHGR1, KCNC3, CACNA1H, HMGCS2, PLA2G12A, ERBB3, ZNF583, STEAP4, HMGB3, SLC26A5, PEX11A, PADI1, IQGAP3, ITGB4, MSMB, PFKFB2, ZNF613, SAMD10, CITED1, MNMIP1, H2BC18, NRCAM, KRT16, VSTM2L, C5orf63, TECPR1, PGC, MORN4, MYH14, PTMS, ABCC3, TM7SF2, MEAF6, SERPINB11, LLGL2, CD177, PIH1D2, RHBDL2, NSUN7, SLC29A4, ADAM8, KRT5, CAPS, STK39, HJURP, NOVA1, TRIM17, SLC39A2, TSPAN1, CIMAP3, B3GNT7, TRMT1L, ZNF217, CPA6, SLC16A5, CLCA4, ERRFI1, C6orf132, PPP3CA, RANBP1, SGCE, EAF2, GDF15, RET, DRC1, DENND1B, DEPDC4, LYN, ENTPD5, ASCL1, LETM2, CRABP2, KLHL42, LDLRAD4, KCNH3, ARVCF, TLCD1, NCMAP, B9D2, DGAT2, PLA2G2A, STIL, WFDC3, SLC9A9, PIP, ADGRF4, ASS1, SEC22C, CPE, CAMK2B, CCDC184, HBEGF, DUOXA1, MESP1, TFCP2L1, SEPSECS, HES2, CELF4, SPTSSB, IGSF3, IL17RE, TRIM14, KCNH6, GDPGP1, GOLT1A, MST1R, GPR87, LCN2, SYT17, GIPC1, SLC6A11, HSPA1B, GMPR, RAET1L, FGFR3, HHEX, POF1B, SUSD4, H3C6, ZNF415, DSG2, TNFSF15, CBX7, PKP1, GRIN3A, MISP, CPAMD8, TM7SF3, ABHD3, POTEG, SLC30A4, CD38, HOXB9, GSKIP, HCAR2, RAB3B, FBP1, SCG5, LINGO2, FEV, EPS8L1, GJB4, SLC15A2, SDHAF2, CYP39A1, SOX9, TGM1, HYKK, UBR7, BPIFB1, FAXC, RCBTB1, SERPINA1, MAOB, CA9, VWA2, LYZ, RASSF6, SLC26A4, PSD4, CASP14, TRAPPC6A, FNIP2, ALDH3A2, RAPGEFL1, TMPRSS13, NOMO2, NEFH, SLITRK6, STYK1, CYP4F3, LPAR2, C15orf62, IL2RB, ARK2C, AP1S3, PRSS8, NDUFV2, TMEM177, BHLHA15, PHKA1, BIRC3, FHIP1A, GPX2, ALOXE3, PPDPF, TMEM40, NAA40, IFNLR1, SPINK2, COL4A6, SLC5A1, CXCL16, CHST6, ARHGEF5, BCAS1, ARHGAP18, MSLN, ALCAM, OAS1, SMPDL3B, FBXL16, PA2G4, PDE5A, PLEKHG6, USP43, CYP4F11, PAH, SLC39A6, FAM3D, KCNN4, CCDC181, ELAVL4, TCTA, PPL, SOX15, AFF3, OAZ3, MICAL1, SYTL1, MPZL3, LRRC61, TF, C2CD4B, SIGLEC10, ICA1, GYG2, FGF14, PLEK2, CLDN7, PPP2R2C, PLA2G4F, KLK1, LMTK3, EPHX3, CWH43, RFPL2, SYT7, PLCH2, DTNA, FUT1, NXPH4, MYO5B, CLDN16, S100A2, PLEKHG4B, GRB7, TMEM178A, TRPC1, PHLDA2, CRISP1, WIF1, NEURL1, RAP1GAP, CYP2S1, MAP2K6, PLEKHB1, AP1M2, STXBP2, KIF12, HOXD10, NWD1, CIB1, ARHGAP24, LY6H, KRTAP13-2, SLC25A18, FAM131C, PIGB, ZNF750, NPY, HADH, AJUBA, ARHGEF37, ZACN, EFR3B, KPNA5, SH3BP4, F2RL1, ST18, EMB, ERLIN2, ABO, VGF, ACSM3, OVOL1, SPINK6, CAPN1, INPP5J, CLUL1, TC2N, DUOX2, FFAR2, TGM3, TMEM102, CLCA2, SYK, VNN2, SAPCD2, OASL, H4C8, SACK1A, MB, GALR2, ELF5, GALNT14, ACOT11, CLMB, HAS3, OR51E1, CCDC34, MACC1, LYPD6B, WNT7B, CORO2A, ASPHD1, TMEM254, SERPINA3, RNF213, GPR27, RIPPLY2, SYNGR3, OVOL2, SH3YL1, TMPRSS11A, NCEH1, SPTBN2, KRT4, EGF, CHGA, CBR1, TRAF3IP3, UQCRQ, MAOA, TXNDC16, NLGN4X, RDH13, VILL, EPS8L2, SH2D4A, PLAC8, PRSS16, REG4, UBE2C, ADAM9, CLDN3, STEAP3, IL1RN, KCTD14, GP2, KCNH8, TRAFD1, DTNB, B4GALNT3, LAMP3, CDH3, SLC18A2, EDN2, TMEM45B, PROX1, MAL2, PDILT, FOXA2, LAMC2, SENP7, SULT2B1, GREB1, IL17RB, CKMT1A, SFXN3, NCOA7, RTKN2, NT5DC1, S1PR5, ENO1, ELAPOR1, RHPN2, IFNE, CUX2, CACNB4, LYPD6, SLC2A1, CFAP90, TPMT, H4C5, CDH1, GALR1, IRX4, QDPR, LTF, ZNF599, CFAP69, GZF1, KLHL25, CACNA1A, BTC, ARHGEF38, DKK1, KCNC2, OLFM4, GTF3C1, TIGD1, TBXAS1, ARX, SNPH, POLB, B3GNT3, GPT2, CYB561, ELF3, KDM1B, SDR42E1, BMPR1B, DMKN, PCSK2, AGR3, CYP4F8, TNS4, WNT7A, IL1A, BANK1, DPYSL3, TMEM154, ACSF2, HSBP1L1, SH3RF2, GDE1, CEACAM1, KRT19, CRISP3, TMEM14B, KLC3, HSD11B2, MALL, TTC39A, PKP3, NOS2, TGM4, FAM81B, ZNF181, DGKQ, SLC4A3, TOX3, FRMD4B, IRX5, KCNJ11, CPB1, SORL1, COQ10A, UPK3A, HGD, DHRS9, NHSL3, TXNIP, TNFRSF19, ERBB4, HOXB3, HID1, RNF128, VAMP8, APOO, RAD51AP2, AMPH, ZBED8L, TNFSF10, C1orf210, WNT10A, RAP1GAP2, CHGB, CRB3, TLR2, GNPDA2, FAAH2, NTF4, RDH11, TMEM165, CXCL17, ENO2, LAMB3, PSTPIP2, IFT172, TJP3, DACH1, SLC2A5, CCDC68, STPG1, UGT1A6, CXCL6, CLDN4, STBD1, ERN2, RNASE7, VWDE, FKBP1B, DBI, CPNE4, ANO9, S100P, LUZP2, RAB26, TSPAN6, ACP3, NUDT16L1, NCOA5, PDE6B, DNAJC12, TG, PLIN1, AP3B2, EPHX2, MEGF6, GPD2, PRR15, TBX6, ERC2, GPR158, TUBB4B, SGMS2, STAT3, KRT7, NEDD1, TENM1, KLHDC9, FGFBP1, PRMT1, MME, SCGB1A1, KLK12, CD24, APLN, PIGR, H2AC8, CEP162, ZMYND15, VEGFB, ZFP14, TMEM79, MREG, ADM2, HEPACAM2, ELMO3, ARHGEF28, BATF, PDCD5, RIC3, NANOS3, VTCN1, SLC38A11, DPP4, CEACAM7, CCDC60, SPAG6, RBM47, LSR, WDR19, TTC8, DNAH7, TFF3, GBP6, PNRC1, CRISPLD1, ST6GALNAC1, EML5, LANCL1, MPC2, CGN, TAB1, TRIM29, SCNN1A, SACK1E, ABTB3, HOXB8, C22orf42, DENND1C, MUC20, SLPI, CLDN8, JUP, ACYP1, DNAJC6, FMNL3, TCN1, SCG2, CDH26, RAC3, STK26, ERICH5, POTEH, PLGRKT, PTPN3, SEC11C, TBL1Y, BEND4, SRGAP3, GRHL1, RDH10, ENTPD8, FRK, PAX5, SLC37A1, PTER, PTPRN2, FAT2, CTXN1, ANPEP, PERP, EPHA2, PGAP4, ANKRD22, TINCR, NUCLEOLIN, NOS1, GOLGA7B, GCLC, RSPH1, PDGFD, TMEM92, RASAL1, ASTE1, LRFN3, ACSM1, RIMKLA, H2BC26, HPDL, STEAP1, C1orf116, TRIM58, CDK5R2, ELOVL2, FAM3B, HSH2D, DENND2D, RNF39, EID1, CNNM1, TMEM220, IKZF2, ACOXL, OCLN, SPOCD1, SLC13A3, PADI3, PLEKHH1, SAA2, TDRKH, PPM1E, ZNF585A, PXMP2, CNTNAP2, SIAE, IL1R1, ZFP36L1, PTPRH, GPR37, SCGB3A1, GGT1, FA2H, ARL14, CYP4F12, HOOK2, SERHL2, IQGAP2, SLC1A4, HOXB13, MARCHF1, SPINK1, ARHGAP30, IL36RN, ZDHHC17, BCL2L1, FERMT1, TEF, MET, BLNK, CDCA7L, THSD1, NELL2, DSC2, DNER, ITGB6, ARHGAP8, ATP1B3, GTF3C3, CXCL11, EMP1, ABHD11, DEGS2, FUT9, SMIM14, VAV3, BIK, ELL2, RBP1, HLTF, TRPM8, TSPAN15, MICAL2, TACSTD2, CXADR, TCEA2, SLC9A2, SERPINI1, BEX1, CELSR2, GLG1, FAM135A, NAT1, WTAP, ZNF174, SACK1B, RASEF, SLC2A12, TCEA3, GNG4, GJB5, ARHGEF9, SIM2, TMEM53, SLC37A2, RAB17, RPS6KA1, DUOXA2, STAP2, ROGDI, NALF2, GRIN1, ZNF250, IGFBP3, TMEM125, CRLS1, FHDC1, ZNF519, RBFOX1, PIP5K1B, PIK3CB, NRXN1, SH3GL2, FAM131B, LAD1, GTF3C6, SYNE4, BNC1, FLRT3, FANCF, VNN1, ZNF488, ZYG11A, SH2D3A, SNX22, REN, HOXA13, KISS1, APOL4, ABHD17C, POU2AF1, FSTL4, UCHL1, ANXA3, PRSS22, ELOVL5, EPCAM, LYL1, UFSP1, LRRC20, CTNND2, PLCD3, BPIFB2, GPR160, CMBL, MT1M, EPN3, AGL, TUBG2, DST, KRT18, PPP1R14C, FGD2, PLEKHS1, INA, NEO1, SLC35F3, TSPAN8, MAB21L3, ORM2, CLDND2, C9orf152, ODAD1, VMP1, MKI67, MAP7, CEMIP, NEDD4L, FBN3, STMN1, SBSN, CYB561D1, DYNC1I1, EID2B, MERTK, SKIDA1, MIDN, GLRX, ESRRG, ERBB2, GALNT7, CST1, CENPH, DAPP1, CCL20, WDR49, AGT, SFN, H2BC5, SOWAHB, BAIAP3, ANXA2, PRAC1, CDC50B, KIF1A, COXFA4L3, MUC5B, FIBCD1, LMAN1L, STMN2, ERICH3, IL20RA, PKIB, RIIAD1, VGLL1, RNF144B, SEMA4B, VSIG2, PPP1R9A, DNALI1, SLC35A3, GGH, CHDH, SHROOM3, MMP13, VSNL1, HCLS1, DHRS7, SLC9A7, NRG2, WWC1, HSD17B2

Column: 41391_2021_364_MOESM8_ESM.xlsx-ssGSEA_Genesets-Normal_Human_Adult_Prostate_Cell_Population_Gene_Signatures_Henry_et_al_2018
Caption: each cluster by running CIBERSORT deconvolution analysis (P < 0.05) (Fig. 1a, Supplementary Table S**3**)  Supplementary Table 3
Genes (29): MYC, CAV2, HSPA1B, SERPINF1, HSPA1A, FHL2, PHLDA1, HBEGF, CCN1, MYL9, F3, CAV1, KRT15, KRT5, TIMP3, CRYAB, STK17A, DEFB1, KRT17, PALLD, S100A2, ZFP36L2, KRT14, DKK1, TAGLN, DST, CLU, RGCC, EDN1

Column: 41391_2021_364_MOESM8_ESM.xlsx-ssGSEA_Genesets-Unnamed_1
Caption: each cluster by running CIBERSORT deconvolution analysis (P < 0.05) (Fig. 1a, Supplementary Table S**3**)  Supplementary Table 3
Genes (67): NKX3-1, PLPP1, RPS27L, STEAP2, MT1G, CD24, AGR2, DSC2, KLK4, CIB1, MSMB, TXNIP, RAB27B, TSPAN8, SLC39A6, ELF3, PLA2G2A, GOLM1, SLC12A2, INSIG1, SORD, GADD45B, PMEPA1, BACE2, RDH11, PPP3CA, TPD52, H2AJ, CLDN3, ALDH1A3, PSCA, UQCRQ, TFF1, AZGP1, TMPRSS2, NPDC1, ADIRF, SERF2, FXYD3, MT1F, ELOVL5, SPINK1, CPE, FDPS, IL6ST, KLK2, TMC5, JUN, LMO7, B2M, ABHD2, KLK3, DHRS7, ACP3, DBI, SLC44A4, NDRG1, TSC22D1, MT1E, RNF144B, HMGCS1, SAT1, SEC11C, ZG16B, RASEF, SMIM14, MT2A

Column: 41391_2021_364_MOESM8_ESM.xlsx-ssGSEA_Genesets-Unnamed_2
Caption: each cluster by running CIBERSORT deconvolution analysis (P < 0.05) (Fig. 1a, Supplementary Table S**3**)  Supplementary Table 3
Genes (436): CADPS, KSR2, ARHGEF33, FAM131C, OR51E2, DEUP1, PTPN22, NRTN, PRKACB, CIMIP2C, SLC29A4, MICAL1, SLC35E2B, C11orf16, POMK, DTNA, HOXB2, INA, CACNA1H, SYT14, KISS1R, ERICH3, MAP7D2, GOLGA7B, CCDC187, USH1C, EPHB1, NRXN1, SYT13, DNASE1L3, CHN1, SKAP1, LINGO2, ZNF585A, CBX7, GRP, NDST4, HEPACAM2, GDPD5, RAB26, KRT20, SYT11, TPH1, GRIN3A, CRACDL, PSD, FXYD6, TMEM59L, ACAD11, ITGAM, GARIN5A, NRCAM, SYP, GPRIN1, CA8, CCDC181, ASGR2, NGF, CFTR, MYB, DAB1, ASCL1, SV2A, ABHD16A, QRFP, IFI6, KCNJ12, SHANK3, ATG9B, MAP1B, GPER1, SLITRK6, RIPPLY2, SEC14L1, ABCC8, ARHGAP24, KLHL32, KCNH6, C2CD4A, LCORL, INSM1, HTR3C, ELAVL3, KDELR3, PCSK2, RHBDD2, KCNG3, PCSK1, GPHRA, SHISA8, OPRK1, SERPINA11, LDLRAD1, MAL, NOS1AP, TMEM176A, MORN5, TAGLN3, BASP1, GPR173, CCDC170, MAP1A, VPS33A, CLGN, SEPSECS, PEG10, PTPRN, RSAD2, ST8SIA5, KCNAB1, SYN1, PHGR1, DOCK11, WHRN, PGAM2, HCN2, NXPH3, PCDH17, CXXC4, SNAP25, HOXB8, SYN2, TUBA4B, TMEM176B, TACC2, LCN15, TIMM22, NEBL, RLN2, SLC8A1, NRSN1, TMEM61, ASCL5, GSTA4, SCGN, SCG5, AP3B2, SLC18A1, ISX, AGR3, RASA3, CNMD, ADCY2, UCHL1, ASPNAT, THSD7A, RGS11, PROX1, RGL3, CHGB, MAP9, ELAPOR1, PLPP6, GPR55, DOP1A, PNMA8A, KCNK12, SOX5, KRT40, SPOCK1, SATB2, ATP6V0E2, AMACR, PCDHB15, ZNF571, BRINP3, SCN3A, NRL, CD24, ARHGDIG, ABHD3, SEMA3D, GUCA2B, ARAP1, FAM131B, GABRR1, ZNF98, CLDN3, TTLL10, LRRC24, MRAP2, SYT5, ENO2, XKR6, C12orf71, RNF41, ILDR1, HES6, C2orf72, CFC1, KCNH2, C1orf210, MAGED1, ZNF385B, CALCA, CIAO2A, FGL1, DEPP1, CXCR5, SLC35D3, AOC1, UCN, KLK12, MROH2A, PCLO, DOK6, HOXB3, RAB3B, SORCS1, CCP110, LRRN3, SEC11C, CELF3, SLC46A3, PLAC8, SCG2, NPDC1, SPAG5, SRRM4, NELL2, ESPL1, ZNF446, DHDH, ADCY10, PDE6A, SYT4, USP54, TNFSF14, APLP1, TFF3, C1QL1, NPTX2, DUSP26, CAMK2N1, RANBP3L, ERBB4, MBOAT2, MAOB, TMEM260, SYN3, AIDA, CRMP1, SLC26A4, DNAJC12, STMN2, EFR3B, MFN1, ANK2, RGS4, NOL4, NLGN4X, CDK5R2, TGM3, RIIAD1, DYNC1I1, KIF5C, ZACN, IQSEC3, ST18, ZBTB18, CGA, BSN, LYL1, AZGP1, WNK4, POPDC2, PCDHGA3, BEST3, ICA1L, GALR1, FIBCD1, CHN2, FGF14, PIPOX, SMIM24, UCP2, JAKMIP1, ZNF548, ERC2, IL20RA, EEIG1, ESPN, KCNJ6, DDC, MB, MS4A8, C12orf56, RET, JAKMIP2, PLEKHH1, NLRP1, SPINK14, TIMP2, NAAA, GALR2, QDPR, TPPP3, ABO, MLLT11, RAB39B, RNF182, PLXNC1, KLHL25, CRY2, NPPA, NKAIN3, NELL1, MN1, NKAIN2, ZSWIM3, HLTF, SMOC2, CA7, P2RX6, GRIK4, KCNH3, TMEM178A, TREM1, SPX, FOXA2, ZBP1, IGFBP5, CST1, FOCAD, CNTNAP2, UNC79, RIMBP2, RBFOX1, CHGA, NR0B2, AOX1, PNMA1, PPFIA2, SMCO4, C2CD4B, GUF1, B3GALT2, SALL2, SHISAL1, ZKSCAN3, SCN9A, CACNA1A, COL9A2, PIP4P2, ZSWIM5, TPD52, QPCT, EPHA4, MAPK12, RGS7, PEX5L, RECQL4, COXFA4L2, YPEL4, HID1, GREB1, LOX, CSDC2, LY6H, ATP6V1G2, SYT1, MYEF2, PRR36, CEND1, MCF2L2, POPDC3, DPYSL3, PLA2G2C, OR51E1, PCSK1N, RIMKLA, EFCAB12, SCG3, EAF2, SRPK3, TTLL7, ERCC4, ATP6V1G1, VEGFB, TRIM9, B3GAT1, MAGEE1, MGARP, SLC25A34, IZUMO4, PRELID3A, MYO18A, TAMALIN, SLC7A14, TOX, MAZ, SOX2, BEX1, ACVR1C, GJA3, DPP4, HSF2, PRUNE2, ANK1, ADARB2, RPH3AL, PPM1H, CEP15, HSH2D, ARSA, ZBTB37, NAA40, LRP2BP, NICOL1, RETREG1, SNCAIP, PTPRN2, ARRDC3, ELAVL4, LDLRAD4, KCNB2, TAAR1, TLCD3B, PLEKHB1, UCN3, CPE, SLC36A1, TEKT4, SPMAP1, TIRAP, HOXB6, CCDC110, PKIB, TUBB2B, CBLB, C5orf46, CCDC154, SLC38A11, PKD2L1, KIF1A, ARHGEF9

Column: 41391_2021_364_MOESM8_ESM.xlsx-ssGSEA_Genesets-Unnamed_3
Caption: each cluster by running CIBERSORT deconvolution analysis (P < 0.05) (Fig. 1a, Supplementary Table S**3**)  Supplementary Table 3
Genes (68): ADGRF1, TFF1, PSCA, HLA-DRA, OLFM4, TMSB4X, S100A6, DUSP5, FTH1, REEP3, VSIG2, CD24, FOXO3, LCN2, CD74, BIK, ASS1, RAB11FIP1, GDF15, SCCPDH, HLA-DRB5, CYP3A5, CXCL6, CP, SMIM31, MMP7, ANKRD36C, FAM3D, B2M, AGR2, CLDN3, HLA-DRB1, TMEM45B, RARRES1, PIGR, SPINK1, HPGD, ELF3, MAL2, SCGB3A1, CEACAM5, GLUL, COXFA4L3, CEACAM6, WFDC2, FCGBP, CXCL17, PDZK1IP1, SRD5A3, S100P, ADIRF, TXNIP, PPDPF, TSPAN3, PI3, SAA1, RHOV, ZG16B, MGST1, AGR3, AZGP1, SLPI, CRABP2, TMEM165, CYP1B1, GPRC5A, GPX2, DUOXA2

Column: 41391_2021_364_MOESM8_ESM.xlsx-ssGSEA_Genesets-Unnamed_4
Caption: each cluster by running CIBERSORT deconvolution analysis (P < 0.05) (Fig. 1a, Supplementary Table S**3**)  Supplementary Table 3
Genes (54): HEBP2, APOBEC3A, MAL2, AQP3, OAS1, GPX2, CLDN4, AREG, PIM1, SERPINB1, AKR1C1, DUSP5, DAPP1, DUOXA2, CDKN2B, BBLN, RAB11FIP1, TMPRSS4, SDC1, SNCG, COXFA4L3, CSTB, AKR1C2, DHRS9, PSCA, GPRC5A, IL1RN, S100P, TRIM31, S100A9, ASS1, PLAUR, CLCA4, MGST1, ADGRF1, OLFM4, PPARG, CLDN3, SDCBP2, LYPD3, TMSB4X, CLDN7, KRT13, OAF, EMP1, ELF3, ADIRF, MUC4, DDIT4, IGFBP3, CXCL17, CCL20, GDF15, HPGD

Column: 41391_2021_364_MOESM8_ESM.xlsx-ssGSEA_Genesets-Unnamed_5
Caption: each cluster by running CIBERSORT deconvolution analysis (P < 0.05) (Fig. 1a, Supplementary Table S**3**)  Supplementary Table 3
Genes (99): TAGLN, SYNM, MYC, EPAS1, LGI4, PDGFRB, S100A4, RRAD, MYH11, MYLK, RHOB, EPS8, CRISPLD2, SLC25A4, ACTG2, TPM1, TCEAL4, FXYD1, ADIRF, BGN, CPE, SOD3, MT1M, FOXC2, ATF3, TINAGL1, RCAN2, ADAMTS4, FRZB, BCAM, CALD1, PDK4, LBH, LMOD1, TPPP3, CNN1, JUNB, SMTN, STEAP4, MT1X, MT1A, ZNF331, APOLD1, HES4, PDLIM3, CREM, ADAMTS1, PLN, MYL6, TPM2, CRYAB, MT1E, GPX3, DSTN, ID4, MFGE8, PALLD, DES, ECRG4, PCP4, NOTCH3, PTP4A3, MAP1B, MT2A, KCNE4, LPP, HSPB1, ZFHX3, FHL1, SORBS2, ACTA2, ADRA2A, TIMP3, SYNPO2, RGS16, C11orf96, MYL9, MAT2A, CKB, FLNA, PPP1R14A, NDUFS2, GJA4, CAVIN3, CCDC107, ISYNA1, EFHD1, MTHFD2, SH3BGRL, NR4A1, CPM, IGFBP6, GADD45B, CSRP1, RGS5, KLF9, KIAA0040, COXFA4, COXFA4L2

Column: 41391_2021_364_MOESM8_ESM.xlsx-ssGSEA_Genesets-Unnamed_6
Caption: each cluster by running CIBERSORT deconvolution analysis (P < 0.05) (Fig. 1a, Supplementary Table S**3**)  Supplementary Table 3
Genes (123): AKAP12, TIMP1, PCOLCE, CCN1, G0S2, ARSG, OAF, KCNK1, PTGS2, RARRES2, C1S, LMO4, COL6A3, GPM6B, SERPING1, SERPINE2, DNAJB9, SERPINF1, NBL1, OSBPL8, DKK3, CXCL8, APOE, CCK, DKK1, MATN2, IGFBP5, LIF, IGF1, PLAT, RHOQ, EMP3, MFAP4, CRYAB, PTGDS, RHOBTB3, RND3, DPT, INHBA, TFPI, SPON2, THBS2, GEM, FGF2, HERPUD1, MGP, TWIST2, IGFBP6, FSTL1, SFRP2, PDPN, FBLN1, SFRP1, CST3, IL6, AKR1C1, MPZL1, CXCL1, CREB5, AEBP1, MGST1, SNCA, PID1, HSD11B1, CLMP, FGFR1, PTN, C1R, PRRX1, HSPA5, SOD3, COL6A2, LPAR1, PLPP3, CFD, UFM1, FST, ADM, RARRES1, SPOCK3, MMP2, APOD, LGALS3BP, IER3, IGFBP2, THBS1, TNFRSF12A, CCDC80, PCOLCE2, GSTM3, CCND1, PDGFRA, GSTO1, TNFAIP6, CEBPB, FXYD6, CFH, SDC2, UAP1, ANXA5, CTSK, PRELP, LUM, LTBP4, DCN, BTG3, GSN, GPRC5A, IL32, FGF7, IL33, FBLN2, TFPI2, BNIP3L, MT2A, SLC39A14, PLIN2, REEP5, EFEMP1, THAP2, C7, LAPTM4A, COL6A1

Column: 41391_2021_364_MOESM8_ESM.xlsx-ssGSEA_Genesets-Unnamed_7
Caption: each cluster by running CIBERSORT deconvolution analysis (P < 0.05) (Fig. 1a, Supplementary Table S**3**)  Supplementary Table 3
Genes (109): NQO1, FXYD5, CFLAR, SOCS3, PECAM1, RHOC, TMEM255B, CLDN5, PGF, HSPG2, SOX17, VWF, TSPAN7, TMSB10, FAM241A, HLA-E, SWAP70, RAMP3, PPFIBP1, PRSS23, CD74, APP, CD59, S100A10, TXN, LCN6, IL3RA, CSF3, ARPC1B, TM4SF1, STC1, IFI27, SLC7A11, CXCL2, ESAM, MCTP1, WWTR1, ANGPT2, RCAN1, EMCN, RDX, CRIP2, RAMP2, SEC14L1, TSC22D1, MRPL33, HMOX1, CALCRL, TM4SF18, NHERF2, BACE2, ARPC5L, MGST2, HLA-B, SELE, NPDC1, RND1, UBE2J1, ICAM1, ENG, CD200, ASPH, LUZP1, CARHSP1, DUSP6, PDLIM1, CDC37, CDC42EP3, HLA-DRB1, TXNRD1, NOP10, SH3BGRL3, FKBP1A, UPP1, PNP, SQSTM1, ZEB1, RNASE1, EGFL7, RAI14, INSR, PLVAP, RAB13, AP1S2, GNG11, GJA1, CD93, AQP1, HLA-DRB5, NDRG1, TCF4, TPM3, CNKSR3, ADGRL4, ATP1A1, DUSP23, LMO2, ZNF385D, ETS2, THBD, FLT1, C2CD4B, ACKR1, SPRY1, MYL12A, MSN, MMP1, ITM2A, ADAMTS9

Column: 41391_2021_364_MOESM8_ESM.xlsx-ssGSEA_Genesets-Unnamed_8
Caption: each cluster by running CIBERSORT deconvolution analysis (P < 0.05) (Fig. 1a, Supplementary Table S**3**)  Supplementary Table 3
Genes (135): AIF1, SMAP2, IL1R2, CMTM6, RGS10, CORO1A, CYTIP, ZFAND2A, MS4A6A, RNF144B, COXFA4L3, CHCHD10, HLA-DRA, CTSB, RNF130, RGS2, SPI1, PDE4DIP, FCGR2A, CTSS, HSPA6, FYB1, CXCR4, EVI2A, VAMP8, KLF6, ARRB2, ARHGDIB, GPX1, ARPC3, HSPD1, SERPINB9, HLA-DPB1, OLR1, TYROBP, GPSM3, OGFRL1, HLA-DQB1, GRN, CD163, ANXA1, RNASET2, PSAP, DUSP2, PTPRC, C1QA, DNAJA4, ITGB2, CXCL16, CAPG, C5AR1, ASAH1, RNASE6, ITGAX, C1QC, S100A9, CYBA, MAFB, CD68, CD83, MS4A7, CCL4L2, HLA-DQA1, CD53, GPR183, REL, DNAJB1, LIPA, HLA-DRB1, CCL3, LYZ, HLA-DMA, SAMSN1, C1QB, NPC2, HCST, TAOK3, CD74, IER5, LST1, EVI2B, CTSZ, UCP2, RGS1, CYRIB, FABP5, LAPTM5, HLA-DMB, CACYBP, C1orf162, HSPE1, HCLS1, CCL3L3, COTL1, HSPA1A, CCR7, IL1B, BCL2A1, HSP90AA1, BASP1, RIPK2, TSC22D3, FCER1G, EREG, LSP1, AREG, NINJ1, TXNIP, CTSD, LCP1, SAT1, DNAJB6, CALHM6, ARL4C, PLAUR, ID2, HLA-DRB5, PLEK, SRGN, DOK2, CCL4, MS4A4A, FGL2, KYNU, HSPH1, ACSL1, EZR, CTSH, MXD1, CD37, ALOX5AP, TYMP, CD48, VSIG4, HLA-DPA1

Column: 41391_2021_364_MOESM8_ESM.xlsx-ssGSEA_Genesets-Unnamed_9
Caption: each cluster by running CIBERSORT deconvolution analysis (P < 0.05) (Fig. 1a, Supplementary Table S**3**)  Supplementary Table 3
Genes (13): HES1, DNAJB1, JUNB, RHOB, UBC, IER2, FOS, EGR1, JUN, ZFP36, NR4A1, GADD45B, ATF3
